Source: Rummagene, which extracts columns of genes from supplementary tables. Genes are given as human symbols even where the study used another organism, and not in the table's order.

Genes (81): ARL1, ARPC3, ATF3, ATG2A, BATF, CADM1, CBX7, CD160, CD302, CD44, CD63, CFAP45, CHI3L1, CIB2, CLC, CTBP1, CYP27A1, ELAPOR1, ERC1, EXOG, EXOSC4, FNBP4, FOLR3, GGT1, GIT2, GLIPR1, GLUD1, HERC1, HERC5, HNRNPA0, IFI27, IFI44, IFI44L, IFI6, IFIT1, IFIT2, IFIT3, IFITM1, IFNGR2, IL1RN, IRF2, ISG15, ITPR3, KIDINS220, LAMP3, LAPTM4B, LY6E, MCTP1, MX1, OAS1, OAS2, OAS3, OASL, ORAI2, PDE3B, PPCDC, PRF1, RAB29, RABGAP1L, RETREG3, RIGI, RPS21, RSAD2, RTCB, RUNX1, SEPTIN4, SERPING1, SIGLEC1, SMPD1, SP100, SPATS2L, SPI1, STAP1, TAF4, TGIF1, TMEM165, TNFAIP6, TNFSF10, TRMT13, USP18, ZER1
Column: pone.0214871.s001.docx-0-TaqMan_Gene_Name
Caption: number that maximized performance accuracy. A complete list of gene targets is included in **S1 Table**  Model gene targets.Probes included in the customized RT-PCR platform, selected from prior microarray-based studies, and ordered alphabetically.(DOCX)  Click here for additional data file

Paper: PMC6453459
